Paper: PMC13101146
Source: Rummagene, which extracts columns of genes from supplementary tables. Genes are given as human symbols even where the study used another organism, and not in the table's order.

Column: 12964_2026_2793_MOESM2_ESM.xlsx-Table_S4-Table_S4_Trunk_branch_and_private_genes_for_each_patient
Genes (1179): A1CF, A2ML1, ABCA7, ABCB4, ABCB5, ABCB7, ABCC8, ABCG5, ABI3BP, ABL2, ABLIM1, ACACA, ACAD9, ACER2, ACP4, ACTRT1, ACVR1B, ADAM17, ADAM18, ADAMTS20, ADAMTS6, ADAMTS8, ADAMTSL3, ADCY8, ADGRE3, ADGRG4, ADGRG6, ADGRV1, AFAP1L1, AGAP1, AGAP2, AGBL1, AHNAK, AKAP12, AKAP9, AKIRIN2, AKT1, ALDH3B2, ALPP, ALS2, AMBRA1, AMER2, AMZ1, ANAPC16, ANK1, ANK2, ANKK1, ANKRD26, ANKRD34C, ANKRD36, ANLN, ANO5, AP1G2, AP3B2, APAF1, APC, APCDD1L, APOB, ARAP2, ARFGEF1, ARHGAP22, ARHGAP35, ARHGAP42, ARHGEF12, ARHGEF25, ARHGEF28, ARHGEF4, ARID1A, ARID1B, ARID2, ARID4A, ARMC5, ARMCX4, ASB1, ASB17, ASB18, ASB2, ASPN, ASPNAT, ASXL3, ATAD3B, ATG13, ATM, ATP13A4, ATP2B3, ATP2B4, ATXN1L, ATXN2L, ATXN7L3, AUNIP, AVPR1A, AZU1, B3GALT6, B4GALNT2, B4GALT1, BAIAP3, BANP, BBS9, BDNF, BEND3, BEST1, BHLHE23, BICDL2, BIVM-ERCC5, BLOC1S4, BLZF1, BMPR2, BOD1L1, BRD1, BTBD8, BTNL9, C10orf67, C1QTNF4, C1orf35, C3, C3AR1, C5, C6orf141, C7, C8orf33, CABP5, CACNA1B, CACNA1E, CACNA1H, CACNA1I, CACNA2D1, CACNA2D2, CACNG3, CALB1, CAP1, CARD10, CARD11, CARMIL1, CARMIL3, CASD1, CATIP, CATSPER4, CBX5, CC2D2B, CCDC102A, CCDC136, CCDC150, CCDC181, CCDC73, CCDC82, CCDC88C, CCL27, CCND1, CCSER2, CD2, CD86, CDCP1, CDH10, CDH11, CDH18, CDH2, CDH5, CDK13, CDKL2, CDKN2D, CDS1, CEACAM21, CECR2, CELA3A, CELSR2, CELSR3, CENPF, CEP131, CEP250, CEP290, CEP78, CFAP206, CFAP251, CFAP43, CFAP47, CFAP57, CFAP70, CFHR1, CFTR, CGNL1, CHAT, CHD5, CHEK2, CHGB, CHIA, CHLSN, CIB2, CILP2, CIMIP2C, CIROZ, CLCA1, CLCC1, CLDND2, CLEC18B, CLHC1, CLVS1, CLVS2, CMTR2, CNST, CNTN5, CNTNAP5, COL11A1, COL12A1, COL14A1, COL16A1, COL17A1, COL20A1, COL24A1, COL2A1, COL3A1, COL4A3, COL5A3, COL6A3, COL6A5, COL6A6, COL8A1, COL9A1, COL9A2, COPS5, COPS7A, COPS7B, CPED1, CPLANE1, CPNE1, CPNE3, CPXCR1, CRELD1, CRIM1, CRMP1, CROCC, CROCC2, CRTC2, CRY1, CSMD1, CSMD3, CSPP1, CSTF2T, CTNNA2, CTNNB1, CTPS2, CTTNBP2NL, CUL9, CUX1, CWF19L2, CYLC1, CYP2E1, CYP4B1, CYP4F2, DAB2IP, DAGLB, DCAF12L1, DCAF13, DCHS1, DCHS2, DDI1, DDX19B, DDX59, DEFB119, DEPDC1, DGCR6, DGKB, DHX32, DIS3, DISC1, DLEC1, DLGAP2, DMBT1, DMRTA1, DNAAF5, DNAH11, DNAH14, DNAH5, DNAH6, DNAI1, DNAI2, DNAI4, DNAJC10, DNPEP, DOCK2, DOCK4, DOK2, DPEP3, DPP6, DSC1, DSC2, DSN1, DSP, DTD2, DUS3L, DYSF, ECT2, EDC4, EEA1, EFCAB13, EFCAB3, EFCAB5, EGFLAM, EGFR, EHD1, EIF2B1, EIF3E, EIF4A3, EIPR1, ELAPOR2, ELF2, ELMO1, EML1, ENKUR, ENO4, ENPEP, EPC1, EPHA3, EPHA4, EPHA5, EPHB6, EPN3, EPRS1, EPS8, ERBB2, ERBB4, ERN1, ESCO1, EXOC6, EXOSC6, EXPH5, EXT2, EYS, F2RL1, FAM110A, FAM110B, FAM13C, FAM149B1, FAM161A, FAM209A, FAM209B, FAM20C, FAM47A, FAM47C, FARP1, FARP2, FASLG, FASN, FAT3, FAT4, FBLN2, FBN1, FBXL16, FBXO41, FBXO43, FCRL5, FDXR, FER, FER1L6, FES, FGGY, FIG4, FILIP1, FIP1L1, FKBP11, FLG, FLG2, FLNB, FLVCR2, FLYWCH1, FMN2, FOXC1, FOXF1, FOXK2, FRAS1, FRK, FRMPD4, FSHR, FTSJ1, FXR2, FZD10, GABRA4, GABRP, GABRQ, GAL3ST4, GALK1, GALNT14, GALNT7, GALNTL5, GATD3, GBE1, GEN1, GFPT2, GFRAL, GKN2, GLS, GNG11, GNG14, GNL3L, GP5, GP9, GPA33, GPR158, GPR4, GPR78, GPRC6A, GREB1, GRIK2, GRIN2A, GRM1, GRM8, GRPR, GRSF1, GSAP, GTPBP10, GUCY1A1, GUCY2F, GXYLT1, H1-5, H2BC1, HACL1, HAO1, HAPLN1, HCRTR1, HDGF, HECW2, HELQ, HERPUD2, HHIPL2, HIC2, HNF4G, HNRNPA0, HNRNPR, HOXA7, HR, HS3ST4, HSD3B2, HSF1, HSP90AA1, HSPD1, HUWE1, HYI, ID2, IDE, IDO2, IFFO2, IFTAP, IGFBP2, IGFN1, IGSF9B, IL10RA, IL1RAPL1, IL4I1, INKA2, INO80B, INPP5K, IQCE, IRAK1, IRAK3, IRF2BP2, ISLR2, ITCH, ITGA3, ITGAD, ITGBL1, ITPA, ITPRID2, JPH3, JUP, KANK2, KAT7, KBTBD2, KCNA4, KCNA5, KCNG2, KCNJ16, KCNJ4, KCNK9, KCTD1, KCTD17, KDM4E, KDM5C, KHDC3L, KIAA0319, KIAA0513, KIAA1549L, KIF11, KIF1A, KIF20A, KIF7, KLB, KLC1, KLHDC1, KLHL17, KLHL3, KLHL33, KLHL34, KLK12, KLK7, KMO, KMT2A, KMT2C, KNDC1, KNG1, KPNA3, KRT8, KRTAP10-11, KRTAP16-1, KRTAP19-5, KRTAP20-4, L1CAM, LAMA3, LAMA4, LAMA5, LAMC1, LARP1, LARS1, LAT2, LBP, LBX1, LEFTY1, LHFPL1, LHX2, LIG3, LILRA3, LIMK2, LMCD1, LMTK1, LONP2, LPL, LRP1B, LRPPRC, LRRC4, LRRC61, LRRC7, LRRC74A, LRRD1, LRRTM4, LSS, LYST, MACF1, MAGEA10, MAGEB18, MAGEB3, MAGEB4, MAGEB5, MAGED1, MAGEL2, MAGI2, MAN2A2, MAP3K7, MAP6, MAPK15, MARCO, MAST4, MATK, MEA1, MED13L, MED14, MED17, MEFV, MEGF6, MEIS3, MEN1, MGAM, MIB1, MKI67, MKNK2, MLLT10, MLXIPL, MMP8, MNDA, MON2, MRGPRX3, MROH9, MRPL3, MRPL39, MRPS7, MRTO4, MSN, MTAP, MTCH2, MTDH, MTG2, MTHFD1L, MTMR12, MTR, MTRR, MTTP, MTUS2, MUC12, MUC16, MUC17, MUC2, MUC3A, MUC5B, MUC6, MYBL2, MYBPC1, MYBPC2, MYBPC3, MYEF2, MYH4, MYH7, MYO1G, MYO3A, MYO7A, MYO9A, MYRIP, NAA11, NAF1, NAV1, NAV3, NBPF3, NCAM2, NCAPG, NCKAP1L, NCOA1, NCOA3, NCSTN, NDST4, NEB, NEBL, NECAB1, NECTIN1, NEDD4, NEDD4L, NEFM, NEK8, NELL1, NETO1, NEU3, NEURL3, NEXMIF, NFAT5, NFE2L3, NFKB1, NFX1, NGFR, NHSL1, NHSL3, NIPA1, NLRC4, NOBOX, NOS3, NOTCH2NLA, NOTO, NOX4, NPC1L1, NPHP4, NPR1, NPTX1, NR1D2, NRG1, NRROS, NRSN1, NRXN1, NT5DC4, NTRK3, NTSR2, NUP107, NUP205, NWD1, NWD2, NYNRIN, OBSCN, OCA2, ODF2L, OGT, OPA1, OPRPN, OR10Z1, OR11G2, OR11H12, OR11L1, OR13F1, OR13H1, OR14C36, OR2A2, OR2AK2, OR2B2, OR2C3, OR2T1, OR2T11, OR2T34, OR4C15, OR4P4, OR4Q3, OR51A2, OR51A4, OR52E6, OR52I1, OR56A4, OR5D13, OR5L2, OR6B3, OR6C1, OR6C6, OR6C70, OR6K3, OR6M1, OR8A1, OR8H1, OR8J3, OR8S1, ORC3, ORC4, OXTR, PABPC1, PABPC4L, PACRGL, PANK3, PAPPA2, PARD3, PARP1, PARP11, PATJ, PAX8, PCDH1, PCDH11X, PCDH15, PCDH19, PCDHA1, PCDHB11, PCDHB13, PCDHB16, PCDHGA8, PCDHGB1, PCDHGC3, PCED1A, PCIF1, PCMTD1, PCNT, PDE3A, PDE7B, PDGFRA, PDZD2, PFKFB1, PFKL, PGLYRP4, PHACTR2, PHLDA1, PHOX2B, PHTF2, PI4KA, PIEZO2, PIGB, PIK3R6, PIP4K2C, PKD1, PKHD1, PKLR, PKNOX2, PKP2, PLA2G2E, PLA2G3, PLA2G4E, PLCG2, PLCXD3, PLEKHA1, PLEKHG4B, PLRG1, PLVAP, PLXNA2, PLXNA4, PLXNB3, PNMA3, PNPLA2, POLE4, POM121L2, POMT1, POU3F2, PPL, PPM1D, PPP1R14B, PPP1R16A, PPP4R3B, PPRC1, PRDM15, PRDM2, PRDM9, PRG2, PRH1, PRKAG3, PRKX, PRL, PROX2, PRPF4, PRR32, PRSS55, PRTG, PRXL2B, PSD, PSD3, PSMD1, PSMD11, PSME2, PTCH1, PTCHD3, PTDSS1, PTGER3, PTH1R, PTH2R, PTPN4, PTPRM, PTPRN2, PWP1, PXDN, PYCR1, PYHIN1, PZP, QSOX1, QTGAL, QTMAN, RAB20, RAC2, RAD21L1, RADX, RAE1, RAPGEF1, RAPGEF6, RASA3, RB1, RBFOX1, RBM10, RBM17, RBM33, RBM48, RBPMS, REG1B, REG3G, RELN, RERE, REST, RET, RFC1, RFFL, RGS2, RGS6, RGS7, RGSL1, RIC1, RLIM, RLN1, RNF111, RNF213, RNF216, RNF40, RNPS1, ROBO2, ROCK1, ROR2, RORB, RP1L1, RPL3L, RPS6KA3, RPTOR, RREB1, RRP1B, RTL1, RTRAF, RUNDC1, RUNX1T1, RYR3, SAA2-SAA4, SACK1F, SACS, SAGE1, SAMD10, SAMD3, SAMD9L, SAXO1, SAXO6, SBF1, SCG2, SCN4A, SCN9A, SDK1, SEL1L, SEMA3E, SEMA6C, SEPTIN11, SERAC1, SERGEF, SERPINB10, SETBP1, SETD2, SETD4, SETDB1, SEZ6L, SGCD, SGCG, SGK1, SGSH, SH3RF1, SHISA9, SHPRH, SHROOM2, SHROOM4, SIGLEC5, SIMC1, SLAIN1, SLC13A4, SLC16A1, SLC17A2, SLC17A6, SLC17A9, SLC22A15, SLC22A23, SLC22A3, SLC26A11, SLC26A2, SLC26A3, SLC26A7, SLC2A3, SLC30A1, SLC30A10, SLC34A1, SLC41A1, SLC45A3, SLC6A1, SLC6A15, SLC6A4, SLC8A1, SLC9A3, SLC9A5, SLC9A7, SLC9A9, SLCO1B1, SLCO2A1, SLCO4A1, SLITRK3, SMAD4, SMAP2, SMARCA4, SMC2, SMCHD1, SMCO3, SMG7, SMIM23, SMIM9, SMYD2, SNAI3, SNAP25, SNIP1, SON, SORCS1, SOS1, SOWAHD, SOX11, SOX14, SOX4, SOX6, SPACA3, SPAG17, SPAG6, SPANXN1, SPATA31C1, SPATA4, SPDEF, SPDL1, SPDYE4, SPHK2, SPHKAP, SPINT2, SPMAP1, SPOP, SPRR4, SPRYD7, SPTA1, SPTB, SPTBN2, SQSTM1, SRC, SRSF11, SSR3, ST3GAL3, STAB1, STAC2, STARD6, STARD9, STK10, STK11IP, STMN2, STOX2, SUCNR1, SUOX, SYCE1, SYCP1, SYMPK, SYNE1, SYNJ2BP, SYT1, SYT16, TAAR2, TADA3, TAF1B, TANC1, TAS2R46, TAT, TBC1D9, TBC1D9B, TCERG1L, TCF7L1, TCF7L2, TCHHL1, TCP11, TDRD6, TEDC2, TEKT4, TENM1, TENM2, TERB1, TERT, TEX15, TGM3, TH, THAP5, TIMM50, TIMP2, TLL2, TLR4, TLR8, TLX3, TMC2, TMC3, TMCC3, TMCO5A, TMEM102, TMEM132A, TMEM132C, TMEM132D, TMEM161B, TMEM229A, TMEM39A, TMEM63A, TMEM74, TMEM94, TMPRSS11F, TMPRSS4, TMPRSS7, TMTC2, TNIP1, TNNT2, TNR, TNRC18, TNRC6A, TNS3, TOGARAM1, TP53, TP53BP1, TPO, TPR, TPTE, TRAPPC10, TRAPPC8, TRIM41, TRIM65, TRIML1, TRIO, TRO, TRPC6, TRPM1, TRPM2, TRPV5, TSKU, TSNARE1, TSNAXIP1, TSSK4, TTC34, TTLL10, TTN, TUBA3C, TULP4, TUT1, TUT4, TUT7, TWNK, TXNDC15, U2AF1, U2AF2, UACA, UBAP2L, UBE3C, UBN2, UBOX5, UBR4, UBR5, UEVLD, UFL1, UGT3A1, UMOD, UNC5D, UNC80, UNC93A, URB2, URGCP, USH2A, USP15, USP21, USP32, USP7, USP9X, USPL1, VAT1L, VAV3, VCAN, VEGFC, VPS13A, VPS37A, VSTM2A, VTCN1, VWA3B, VWA5A, WDFY3, WDPCP, WDR26, WDR47, WDR59, WDR91, WDR97, WFS1, WIPF3, WIPI2, WNK4, WNT7A, WRNIP1, XKR4, XPO6, XYLT1, XYLT2, YY1, ZBED8, ZBTB35, ZBTB39, ZBTB4, ZBTB42, ZBTB7A, ZC3H11A, ZC3H12A, ZC3H13, ZCWPW1, ZFAT, ZFC3H1, ZFR2, ZFTA, ZMYM3, ZMYND8, ZNF177, ZNF180, ZNF219, ZNF224, ZNF235, ZNF248, ZNF285, ZNF286A, ZNF334, ZNF407, ZNF445, ZNF469, ZNF496, ZNF501, ZNF594, ZNF606, ZNF623, ZNF669, ZNF687, ZNF697, ZNF718, ZNF736, ZNF75A, ZNF770, ZNF784, ZNF804B, ZNF805, ZNF83, ZNF831, ZNF850, ZNRF3, ZP3, ZP4, ZRANB1, ZSCAN12, ZSCAN26, ZSCAN5A
